Paper: PMC8522100
Source: Rummagene, which extracts columns of genes from supplementary tables. Genes are given as human symbols even where the study used another organism, and not in the table's order.

Column: 12967_2021_3108_MOESM1_ESM.docx-0-ABL1
Caption: sequencing (NGS) as previously described. Barcoded libraries were hybridized to our customized panel of **1**  Additional file 1: Table S1. List of genes included in the 1021 genes panel
Genes (28): ARID1A AXIN2 BRAF CCND1 CDK8 CREBBP DDR2 EPHA3 ERRFI1 FANCG FGFR3 FUBP1 HGF IL7R KDR KMT2A MAX MUTYH NOTCH1 PALB2 PIK3CB PRKAR1A RAF1 RNF43 SERPINB4 SOX9 TGFBR2 VEGFA

Column: 12967_2021_3108_MOESM1_ESM.docx-0-ABL2
Caption: sequencing (NGS) as previously described. Barcoded libraries were hybridized to our customized panel of **1**  Additional file 1: Table S1. List of genes included in the 1021 genes panel
Genes (27): ARID1B AXL BRCA1 CCND2 CDKN1A CRKL DICER1 EPHA5 ESR1 FANCM FGFR4 GAB2 HNF1A INPP4B KEAP1 MCL1 MYC NOTCH2 PAX5 PIK3CG PTCH1 RARA ROS1 SETD2 SRC TMEM127 VHL

Column: 12967_2021_3108_MOESM1_ESM.docx-0-ACVR1B
Caption: sequencing (NGS) as previously described. Barcoded libraries were hybridized to our customized panel of **1**  Additional file 1: Table S1. List of genes included in the 1021 genes panel
Genes (28): ARID2 B2M BRCA2 CCND3 CDKN1B CSF1R DNMT3A EPHB2 EXT1 FAS FH GALNT12 HOXB13 IRF2 KIT KMT2C MDM2 MYCL NOTCH3 PBRM1 PIK3R1 PTCH2 RB1 RPS6KB1 SLX4 STAG2 TMPRSS2 WT1

Column: 12967_2021_3108_MOESM1_ESM.docx-0-AKT1
Caption: sequencing (NGS) as previously described. Barcoded libraries were hybridized to our customized panel of **1**  Additional file 1: Table S1. List of genes included in the 1021 genes panel
Genes (28): ASXL1 BAP1 BRD4 CCNE1 CDKN2A CTCF EGFR EPHB6 EXT2 FAT1 FLCN GATA3 HRAS IRS2 KRAS MDM4 MPL MYCN NOTCH4 PCK1 PIK3R2 PTEN RBM10 RUNX1 SMAD2 STAT3 TNFAIP3 XPO1

Column: 12967_2021_3108_MOESM1_ESM.docx-0-AKT2
Caption: sequencing (NGS) as previously described. Barcoded libraries were hybridized to our customized panel of **1**  Additional file 1: Table S1. List of genes included in the 1021 genes panel
Genes (28): ATM BARD1 BRIP1 CD274 CDKN2B CTNNA1 ELAC2 ERBB2 EZH2 FAT2 FLT1 GNA11 HSP90AA1 JAK1 LRP1B MED12 MRE11 MYD88 NPM1 PDCD1LG2 PMS1 PTPN11 RET SDHA SMAD4 STK11 TOP1 XRCC2

Column: 12967_2021_3108_MOESM1_ESM.docx-0-AKT3
Caption: sequencing (NGS) as previously described. Barcoded libraries were hybridized to our customized panel of **1**  Additional file 1: Table S1. List of genes included in the 1021 genes panel
Genes (28): AMER1 ATR BCL2 BTK CDC73 CDKN2C CTNNB1 EME2 ERBB3 FBXW7 FLT3 GNAQ IDH1 JAK2 MAP2K1 MEN1 MS4A1 NBN NRAS PDGFRA PMS2 RAD50 RHEB SDHAF2 SMARCA4 SUFU TOP2A XRCC3

Column: 12967_2021_3108_MOESM1_ESM.docx-0-ALK
Caption: sequencing (NGS) as previously described. Barcoded libraries were hybridized to our customized panel of **1**  Additional file 1: Table S1. List of genes included in the 1021 genes panel
Genes (27): ABRAXAS1 ATRX BCL2L1 CDH1 CEBPA CUL3 EMSY EP300 ERBB4 FCGR2A FLT4 GNAS IDH2 JAK3 MAP2K2 MET MSH2 NCOR1 NSD1 PDGFRB POLD1 RAD51 RHOA SDHB SMARCB1 SYK TP53

Column: 12967_2021_3108_MOESM1_ESM.docx-0-APC
Caption: sequencing (NGS) as previously described. Barcoded libraries were hybridized to our customized panel of **1**  Additional file 1: Table S1. List of genes included in the 1021 genes panel
Genes (27): AURKA BCOR CASP8 CDK12 CHEK1 CYLD EPAS1 ERCC1 FANCA FCGR3A FOXA1 GRIN2A IFNG KDM5A MAP2K4 MITF MSH3 NDUFA13 NTHL1 PDK1 POLE RAD51B RICTOR SDHC SMARCE1 TBX3 TP73

Column: 12967_2021_3108_MOESM1_ESM.docx-0-AR
Caption: sequencing (NGS) as previously described. Barcoded libraries were hybridized to our customized panel of **1**  Additional file 1: Table S1. List of genes included in the 1021 genes panel
Genes (27): AURKB BLM CBFB CDK4 CHEK2 DAXX EPCAM ERCC3 FANCC FGFR1 FOXL2 HDAC1 IFNGR1 KDM5C MAP3K1 MLH1 MSH6 NF1 NTRK1 PHF6 POT1 RAD51C RINT1 SDHD SMO TCF7L2 TSC1

Column: 12967_2021_3108_MOESM1_ESM.docx-0-ARAF
Caption: sequencing (NGS) as previously described. Barcoded libraries were hybridized to our customized panel of **1**  Additional file 1: Table S1. List of genes included in the 1021 genes panel
Genes (27): AXIN1 BMPR1A CBL CDK6 CIC DDR1 EPHA2 ERG FANCD2 FGFR2 FOXP1 HDAC4 IGF1R KDM6A MAPK1 MLH3 MTOR NF2 NTRK3 PIK3CA PPM1D RAD51D RNASEL SERPINB3 SOX2 TET2 TSC2

Column: 12967_2021_3108_MOESM1_ESM.docx-1-ABCA13
Caption: sequencing (NGS) as previously described. Barcoded libraries were hybridized to our customized panel of **1**  Additional file 1: Table S1. List of genes included in the 1021 genes panel
Genes (72): ACTG2 AGO3 AHNAK APEX1 ASCL4 ATP2B3 BCLAF1 BRSK1 C8orf34 CBR1 CD5L CHD6 CLP1 COL2A1 CRTC1 CTNNA2 CYP2D6 DIS3L2 DPYD EPC1 ERCC2 FAM135B FCGR2B FLI1 FRMPD4 GIGYF1 GPC3 H1-4 H3-5 H3C2 HOXD11 IFITM3 IL21R IRF6 KDM2B LAMA2 LRP6 MAML3 MIOS MNX1 MYH10 NCF4 NIN NRXN1 OPCML PABPC3 PC PER1 PLAC8 POM121 PREX2 PSMB1 PTPRJ RANBP2 RHOT1 RSPO2 SEMA3A SF3B1 SLC67A1 SNCAIP SPSB4 STAT5A TAF1L TCL1A TGM2 TNN TRIM58 TUBB3 UMPS WDTC1 XBP1 ZIC3

Column: 12967_2021_3108_MOESM1_ESM.docx-1-ABCB1
Caption: sequencing (NGS) as previously described. Barcoded libraries were hybridized to our customized panel of **1**  Additional file 1: Table S1. List of genes included in the 1021 genes panel
Genes (71): ACVR2A ADGRA2 AKAP9 APOBEC3B ASH1L BAZ2B BCORL1 BRWD1 CACNA1D CBR3 CDA CHD8 CLSPN COL5A1 CRYBG3 CTNND1 CYP3A4 DLC1 DRGX EIF3A EPHA1 ESR2 FCRL4 FLNC FUS GKN2 H2AC6 H4C9 HCLS1 HOXD13 IGF2 IL6 ITGB3 KDM3B LCP1 LRRC7 MAP3K13 MKI67 MPO MYH11 NCK1 NKX3-1 NSD2 NTM OR11G2 PAG1 PCDH18 PGR PLAG1 POM121L12 PRF1 PSMB5 PTPRK RASA1 RIT1 RSPO3 SEMA3E SFPQ SLC22A2 SNTG1 SPTA1 SUCLG1 TAL1 TCP11 THBS1 TNPO1 TRIO TUSC3 UPF3B XPC ZNF217

Column: 12967_2021_3108_MOESM1_ESM.docx-1-ABCC1
Caption: sequencing (NGS) as previously described. Barcoded libraries were hybridized to our customized panel of **1**  Additional file 1: Table S1. List of genes included in the 1021 genes panel
Genes (72): ACVRL1 ALB ARAP3 ASMTL BBS9 BCR BTLA CACNA1E CDH11 CHD9 CLTC COL5A2 CSF1 CUX1 CYP3A5 DMD DTX1 EIF4G3 EPHA4 ETS1 FGF10 FMN2 FXR1 GLB1L3 GPX1 H2AC11 HCN1 HLF HSD3B1 IGF2R IL6ST ITK KEL LEF1 LRRK2 LRTM3 MAPK3 MRTFA MSH4 MYH14 NCOA2 NLRC3 NSD3 NTRK2 NUTM2A OR2T4 PAK1 PCLO PHF1 PLCB1 POTEG PRKAA1 PTGS1 PTPRO RASGRP1 RNF213 RUNX1T1 SEMA6A SGCZ SLC22A3 SNX29 SRD5A2 SUCLG2 TBL1XR1 TEC THBS2 TOP2B TRPC5 TXNIP USH2A XRCC1 ZNF384

Column: 12967_2021_3108_MOESM1_ESM.docx-1-ABCC11
Caption: sequencing (NGS) as previously described. Barcoded libraries were hybridized to our customized panel of **1**  Additional file 1: Table S1. List of genes included in the 1021 genes panel
Genes (71): ADAM29 AMOT ARFGEF1 ASPM BCAS1 BIRC2 BUB1 CADM2 CCNA1 CDH18 CHFR CNOT3 COL5A3 CSF3R CYBA DCC DNAH6 DUSP22 ELF1 EPHA7 ETV1 FGF14 FMR1 FYN GLI1 GRB7 H2AC16 HDAC9 HMCN1 HSD3B2 IGLL5 IMPG1 ITSN1 KIF5B LGALS8 LYN MCC MSN MYH9 NCOR2 NOD1 NUMA1 OR4A15 PAK3 PCSK6 PIK3C2A PLCG1 POU2AF1 PRKCB PTGS2 PTPRT RBL1 ROBO1 RUNX2 SERP2 SH3PXD2A SLCO1B3 SOD2 SRGAP1 SULT1A1 TBX15 TENM3 TENT5C THRAP3 TP53BP1 TRRAP TYMS USP6 WIPF1 YBX1 ZNF521

Column: 12967_2021_3108_MOESM1_ESM.docx-1-ABCC2
Caption: sequencing (NGS) as previously described. Barcoded libraries were hybridized to our customized panel of **1**  Additional file 1: Table S1. List of genes included in the 1021 genes panel
Genes (72): ADAMTS5 ANGPT1 ARFGEF2 ASTN1 BCL11A BIRC3 BRINP3 CAMTA1 CCNB3 CDH23 CHI3L1 CNOT4 COPS2 CSMD1 CYP19A1 DDX3X DNAJC11 DYSF ELF3 EPHB1 ETV5 FGF23 FN1 FZD1 GLI2 GRM3 H2AC17 HECW1 HNRNPDL HSP90AB1 IGSF10 ING1 JARID2 KLB KNSTRN LIFR LZTS1 MCM3 MLLT3 MSR1 MYO3A NCSTN NOS3 NUP107 OR4C6 PCSK7 PIK3C2B PLCG2 PPP1R17 PRKCI PRKN PTK2 PTPRU RECQL4 ROBO2 RXRA SERPINA7 SHH SLIT1 SOS1 SRGAP3 SUZ12 TBX22 TERT TJP1 TP63 TSHR TYR USP8 WNK1 YY1AP1 ZNF638

Column: 12967_2021_3108_MOESM1_ESM.docx-1-ABCG2
Caption: sequencing (NGS) as previously described. Barcoded libraries were hybridized to our customized panel of **1**  Additional file 1: Table S1. List of genes included in the 1021 genes panel
Genes (71): ADCY1 ADGRL2 ANK3 ARHGAP26 ASXL2 BCL11B BMPR2 CAPN7 CCT3 CDK13 CHN1 CNTN1 CPS1 CSMD3 CYP1A1 DDX5 DNM2 EBF1 ELF4 ELOC EPHB4 ETV6 FAP FGF3 FNDC4 G3BP1 GLI3 GSK3B HERC2 HOXA11 HSPA8 IKBKE INHBA KALRN KLF4 MACF1 MDH2 MLLT6 MTHFR NAP1L1 NDRG1 NQO1 NUP210 NUTM1 OR5L2 PARP1 PDCD1 PIK3C2G PLK1 PPP2R1A PRKDC PTPN13 RAB35 REL ROBO3 RYR1 SETBP1 SI SLIT2 SOX10 SRSF2 SVEP1 TFDP1 TLE1 TPM3 TSHZ2 TYRP1 VDAC2 WNT5A ZBTB16 ZNF750

Column: 12967_2021_3108_MOESM1_ESM.docx-1-ACACA
Caption: sequencing (NGS) as previously described. Barcoded libraries were hybridized to our customized panel of **1**  Additional file 1: Table S1. List of genes included in the 1021 genes panel
Genes (72): AFF1 ANKRD27 ARHGAP29 ATIC BCL2A1 BNC2 C1QA CARD11 CCT5 CHD1 CIITA CNTN5 CREB3L1 CSNK1A1 CYP1B1 DEK DNMT1 ECT2L ELL EPOR EWSR1 FASLG FGF4 FOXA2 G3BP2 GMPS GSTM5 H2BC5 HEY1 HOXA13 HSPD1 IKZF1 INPP4A KAT6A KLHL6 LPP MAD1L1 MECOM MMP11 MTRR NAV3 NEB NR1I2 NUP98 OR6F1 PASK PDCD11 PIK3R3 PLXNA1 PPP6C PRRX1 PTPN2 RAC1 RELN ROCK1 RYR2 SETDB1 SIN3A SMAD3 SOX17 SRSF7 SYNCRIP TCERG1 TFDP2 TLL2 TPR TSHZ3 U2AF1 VEZF1 WSCD2 ZC3H11A ZNF804B

Column: 12967_2021_3108_MOESM1_ESM.docx-1-ACIN1
Caption: sequencing (NGS) as previously described. Barcoded libraries were hybridized to our customized panel of **1**  Additional file 1: Table S1. List of genes included in the 1021 genes panel
Genes (71): AFF2 ANKRD30A ARHGAP35 ATP11B BCL2L11 BPTF C1S CASP1 CCT6B CHD1L CKS1B CNTNAP1 CSNK1G3 CYP2A13 DHX35 DOCK2 EEF1A1 ELMO1 EPPK1 EZR FAT3 FGF6 FOXO3 GABRA6 GNA12 GSTP1 H2BC11 HIP1 HOXA3 HSPH1 IKZF2 INPP5D KAT6B KLK1 LRP2 MAGI2 MEF2C MMP2 MUC5B NBPF1 NFATC4 NR2F2 OBSCN P2RY8 PAX3 PDE4DIP PIP5K1A PLXNB2 PRAM1 PRX PTPRB RAC2 RFC1 RPGR SBDS SF1 SLC16A1 SMC1A SPEN SSX1 SYNE1 TCF12 TFE3 TLR4 TRAF5 TTF1 UBE2D2 VIM WWOX ZFP36L1 ZNF814

Column: 12967_2021_3108_MOESM1_ESM.docx-1-ACTB
Caption: sequencing (NGS) as previously described. Barcoded libraries were hybridized to our customized panel of **1**  Additional file 1: Table S1. List of genes included in the 1021 genes panel
Genes (71): AFF3 ANKRD30B ARID4B ATP12A BCL3 BRD2 C3orf70 CASQ2 CD22 CHD3 CILK1 CLCC1 CNTNAP5 CRLF2 CSNK2A1 CYP2C19 DHX9 DOCK7 EGR3 ELN EPS15 F8 FAT4 FKBP5 FOXQ1 GATA2 GNA13 GUSB H1-2 H2BC12 HOXA9 IKZF3 INPPL1 KCNJ5 KRTAP5-5 LRP4 MAGOH MGA MN1 MYB NCAM2 NFE2L2 NR4A2 OGDH P4HB PAX7 PDGFB PKD1L2 POLQ PRDM1 PSG2 PTPRD RAD21 RGS3 RPL22 SCUBE2 SF3A1 SLC1A2 SMC1B SPOP STAG1 TAF1 TCF3 TGFBR1 TLX3 TRERF1 TTL UBR5 WASF3 WWP1 ZFP36L2

Column: 12967_2021_3108_MOESM1_ESM.docx-1-ACTG1
Caption: sequencing (NGS) as previously described. Barcoded libraries were hybridized to our customized panel of **1**  Additional file 1: Table S1. List of genes included in the 1021 genes panel
Genes (71): AFF4 ANKRD36B ARNT ATP1A1 BCL9 BRD3 CBLB CD33 CHD4 CLDN18 COL1A1 COL26A1 CRNKL1 CTLA4 CYP2C8 DIAPH1 DOT1L EIF2AK3 ERBIN FAM131B FCGR1A FLG FRG1 GFRAL GNG2 H1-3 H2BC17 H3-3A HOXC13 IFITM1 IL1RAPL1 IRF4 KCNQ2 L3MBTL1 LRP5 LSMEM1 MAML2 MIB1 MNDA MYBL2 NCF2 NFE2L3 NRP2 OMD PABPC1 PBX1 PDILT PKHD1 POLR2B PRDM16 PSIP1 PTPRF RAD54B RHOH RPTOR SEC31A SF3A3 SLC22A16 SMURF2 SPRR3 STAT1 TAF15 TCF4 TGFBR3 TMEM132D TRIM24 TUBA3C UGT1A1 WDR90 WWP2 ZFPM2

Column: 12967_2021_3108_MOESM1_ESM.docx-2-Gene
Caption: sequencing (NGS) as previously described. Barcoded libraries were hybridized to our customized panel of **1**  Additional file 1: Table S1. List of genes included in the 1021 genes panel
Genes (38): ALK BCL2L11 BRAF BRCA1 BRD4 CD74 EGFR EML4 ERG ETV6 EZR FGFR1 FGFR2 FGFR3 KIF5B KIT MAML2 MET MSH2 MYC MYCL NCOA4 NOTCH2 NTRK1 NTRK2 NTRK3 PDGFRA PMS2 PPARG RAF1 RET ROS1 RSPO2 SLC34A2 TERT TFE3 TMPRSS2 TPM3
